Paper: PMC8922755
Gene lists read by software from the paper's tables and supplementary files (Rummagene). Names were converted to human gene symbols, whatever the organism studied; row order is not kept.

Column: 12935_2022_2502_MOESM10_ESM.xlsx-S5-Unnamed_0
Caption: molecular subtypes, and 7 genes that were associated with prognosis were identified (Additional file **10**)  Additional file 10. 7 prognosis genes
Genes (7): CCL19, COL6A6, CXCL9, FOXJ1, KIF26B, MXRA5, VSIG4

Column: 12935_2022_2502_MOESM4_ESM.xlsx-S1-AEBP1
Caption: downloaded from the GEO database. Invasion-related gene sets, which included 97 genes (Additional file **4**)  Additional file 4. Invasion-related gene sets
Genes (96): ADAM12, AKR1B1, AMD1, ASPN, ATP5PB, BAG1, BGN, C1QB, CALD1, CAPG, CBX1, CCN1, CCNE1, CDH11, CEMIP, CKS1B, CKS2, CLEC4A, COL10A1, COL11A1, COL1A1, COL1A2, COL3A1, COL5A1, COL5A2, COL6A2, COL6A3, COMP, COPZ2, CRISPLD2, CSE1L, CTSK, DAB2, DDX5, EDNRA, FAP, FBN1, FN1, GNAS, GREM1, H2AZ1, HEY1, HMGB2, HNRNPDL, HNRNPM, HNRNPU, HSD17B4, IFI30, INHBA, ITGBL1, LAMB1, LAMC1, LGALS1, LOX, LOXL2, LRRC15, LRRC17, LUM, MFAP5, MMP11, MMP2, MXRA5, NDUFB7, NID2, NOX4, NUAK1, OLFML2B, PDGFRB, PLAU, PNN, POSTN, PPIC, PROS1, PRRX1, PSMA2, PSMB4, RALY, RGS4, RRAS2, SEPHS2, SLC25A5, SNAI2, SPOCK1, TGFBI, THBS2, THY1, TMEM158, TNFAIP6, TP53I3, TUBB, TUBB6, TXNDC9, UBE2V2, VCAN, WWTR1, YBX1

Column: 12935_2022_2502_MOESM7_ESM.xlsx-S2-id
Caption: the TCGA-OC dataset had 363 samples, the GSE32062 dataset had 260 samples, and the GSE1**7**  Additional file 7. 384 upregulated genes and 9 downregulated genes
Genes (393): ACTA2, ACTG2, ADAM12, ADAM19, ADAMTS12, ADAMTS14, ADAMTS2, ADAMTS4, ADAMTS7, ADGRA2, ADH1B, ADRA1B, ADRA2A, AEBP1, ALDH1A3, ANGPTL2, ANTXR1, ANTXR2, AOC3, APLNR, AQP1, ARSI, ASPN, ATP10A, BARX1, BASP1, BCHE, BGN, BICC1, BMP4, C11orf96, C1QB, C1QC, C1QTNF1, C1QTNF3, C1QTNF6, C1S, C3AR1, C3orf80, C5AR1, C5orf46, CALB2, CALD1, CAVIN1, CCDC80, CCL11, CCL19, CCL21, CCN1, CCN2, CCN4, CD163, CD248, CD36, CD93, CDH11, CERCAM, CFAP144, CFAP276, CFD, CFH, CH25H, CHRNA1, CHST11, CHSY3, CILP, CILP2, CIMIP1, CLEC2B, CLMP, CMKLR2, CNN1, CNN2, CNRIP1, CNTN1, COL10A1, COL11A1, COL12A1, COL15A1, COL16A1, COL1A1, COL1A2, COL3A1, COL4A1, COL4A2, COL5A1, COL5A2, COL5A3, COL6A1, COL6A2, COL6A3, COL6A6, COL8A1, COL8A2, COLEC11, COLEC12, COMP, COPZ2, CREB3L1, CRISPLD2, CSF1R, CST7, CTHRC1, CTSK, CXCL12, CXCL14, CXCL9, CYBB, CYP1B1, DAB2, DACT1, DACT3, DCHS1, DCN, DDR2, DIO2, DPT, DPYSL3, DUSP1, ECM1, ECM2, EDIL3, EDNRA, EFEMP1, EGR1, EGR2, EHD2, ELN, EMILIN1, EPYC, ETV1, EVI2A, F13A1, F2R, FABP4, FAM180A, FAM20A, FAP, FBLN2, FBN1, FCGR2A, FCGR3A, FGF1, FGF7, FIBIN, FILIP1L, FLNC, FMO1, FN1, FNDC1, FOS, FOSB, FOXJ1, FPR1, FPR3, FRMD6, FSTL1, FSTL3, FZD1, GADD45B, GALNT5, GAS1, GASK1B, GEM, GFPT2, GFRA1, GGT5, GJA1, GJB2, GLIPR1, GLT8D2, GPNMB, GPR176, GPR183, GPR68, GREM1, GRP, GSTA1, GUCY1A1, HAND2, HAS2, HEG1, HEPH, HIC1, HOPX, HOXA3, HOXA5, HSPB7, HSPG2, HTRA1, HTRA3, ICAM1, ID3, IGF2, IGFBP4, IGFL2, IGLL5, IL6, IL7R, INHBA, IRAG1, ISLR, ISM1, ITGA11, ITGA5, ITGB2, ITGBL1, JCHAIN, KCNE4, KIF26B, KLF2, KRT6A, LAMA4, LAMB1, LAPTM5, LGALS1, LHFPL6, LIF, LMOD1, LOX, LOXL1, LOXL2, LRP1, LRRC15, LRRC17, LRRN4, LTBP2, LUM, LYZ, LZTS1, MAFB, MAN1A1, MARVELD1, MATN3, MDFI, MEDAG, MEIS3, MFAP2, MFAP4, MFAP5, MICAL2, MICOS10-NBL1, MMP1, MMP11, MMP13, MMP14, MMP19, MMP2, MMP9, MN1, MOXD1, MRC2, MRGPRF, MSC, MSRB3, MXRA5, MXRA8, NBL1, NEXN, NID1, NID2, NKD2, NKX3-2, NNMT, NRP2, NT5E, NTM, NUAK1, OGN, OLFML1, OLFML2B, OLFML3, OLR1, OMD, P3H3, PALLD, PAPSS2, PCDHGA12, PCDHGC3, PCOLCE, PDGFD, PDGFRA, PDGFRB, PDGFRL, PDLIM3, PDPN, PDZRN3, PLAU, PLAUR, PLK2, PLN, PLPP4, PLPPR4, PLVAP, PLXDC1, PMEPA1, PMP22, PODN, PODNL1, POSTN, PRKG1, PRRX1, PTGER2, PTGER3, PTGIR, PTGIS, PXDN, RAB31, RARRES1, RARRES2, RCAN2, RCN3, RFLNA, RGS1, RGS16, RGS2, RGS4, ROR2, RUNX1, RUNX2, SCARF2, SCG2, SCGB1D2, SCT, SDC1, SEMA3D, SERPINE1, SERPINF1, SFRP2, SFRP4, SH3PXD2A, SH3PXD2B, SHISA2, SLAMF8, SLC12A8, SLC2A3, SLCO2B1, SMIM3, SMOC2, SNAI1, SNAI2, SORCS2, SPARC, SPHK1, SPMIP6, SPOCK1, SPON2, SPP1, SRPX, SRPX2, SSC5D, SUGCT, SULF1, SULF2, SVEP1, TAGLN, TCEAL7, TDO2, TENM3, TGFB1I1, TGFB3, TGFBI, TGM2, THBD, THBS1, THBS2, THY1, TIMP2, TIMP3, TMEM119, TMEM158, TMEM176A, TMEM176B, TMEM200A, TNC, TNFAIP6, TNFSF4, TPSAB1, TPSB2, TSHZ3, TSPAN8, TWIST1, TWIST2, UBE2QL1, UNC5B, VCAM1, VCAN, VGLL3, VSIG4, WNT7A, ZCCHC24, ZEB1, ZNF469
